Paper: PMC12423550
Source: Rummagene, which extracts columns of genes from supplementary tables. Genes are given as human symbols even where the study used another organism, and not in the table's order.

Column: CNS-31-e70565-s004.xlsx-Figure_4-Figure_4L
Genes (9): CCL11, CCL17, CCL19, CCL2, CCL21, CCL22, CCL5, CX3CL1, CXCL2
